Source: Rummagene, which extracts columns of genes from supplementary tables. Genes are given as human symbols even where the study used another organism, and not in the table's order.

Genes (1243): ABAT, ABCC3, ABCC8, ACOX2, ACP5, ACSL6, ACSS3, ACTA2, ACTG2, ACTL6B, ACTN1, ACVR2B, ADAM12, ADAM22, ADAM8, ADAMTS1, ADAP2, ADCY2, ADCYAP1R1, ADD2, ADD3, ADM, ADORA1, ADORA3, AEBP1, AGAP2, AGPAT2, AHNAK2, AIF1, AKAP11, AKAP6, AKT3, ALCAM, ALDH3B1, ALDH5A1, ALDOC, ALOX5, ALOX5AP, AMOTL2, AMPH, ANG, ANGPT2, ANGPTL4, ANK3, ANKRD46, ANKRD6, ANPEP, ANXA1, ANXA2, ANXA5, AP3B2, APBA2, APBB2, APC2, APOBEC3C, APOBEC3G, APOC1, APOL1, AQP9, ARAP3, ARHGAP12, ARHGAP32, ARHGAP4, ARHGDIB, ARHGDIG, ARHGEF7, ARHGEF9, ARL3, ARL4C, ARNT2, ARPC1B, ARPP21, ARSJ, ASCL1, ASF1A, ASIC1, ASIC4, ASRGL1, ASS1, ASTN1, ASXL3, ATAT1, ATF7IP, ATP1A2, ATP2B2, ATP6V1G2, ATP8A1, ATP9A, ATRNL1, B3GALT2, B3GAT1, B4GALNT1, B4GALT1, BACE2, BASP1, BATF, BBS10, BCAN, BCAS1, BCHE, BCL2A1, BCL7A, BCR, BEX1, BEX4, BGN, BHLHE40, BHLHE41, BIRC3, BLVRB, BMP2, BRD3, BRINP1, BRINP3, BRSK2, BSN, BST2, BTAF1, C14orf132, C1QA, C1QB, C1QL1, C1QTNF1, C1R, C1RL, C1S, C1orf54, C2, C3, C3AR1, C5AR1, CA10, CA12, CA2, CA3, CA9, CABP1, CACNA2D2, CACNG2, CACNG4, CADM3, CALCRL, CALHM2, CALY, CAMK2A, CAMK2G, CAMKV, CAMSAP2, CAPG, CASK, CASP1, CASP4, CAST, CAV1, CBLN1, CBR1, CBR4, CBS, CCK, CCL18, CCL2, CCL20, CCL5, CCNB1IP1, CCND1, CCNG2, CCR1, CD14, CD151, CD163, CD248, CD300A, CD33, CD37, CD3D, CD4, CD44, CD48, CD52, CD53, CD58, CD63, CD74, CD86, CD93, CD99, CDH10, CDH13, CDH18, CDH20, CDHR1, CDK5R1, CDK5R2, CDKN1A, CEBPB, CEBPD, CELF2, CELF3, CELSR3, CEP68, CFD, CFH, CFI, CHD7, CHGA, CHGB, CHI3L1, CHI3L2, CHRDL1, CHRNA9, CHRNB2, CHST2, CKB, CLASP2, CLCF1, CLEC2B, CLEC5A, CLEC7A, CLGN, CLIC1, CLIP3, CLSTN2, CLU, CNGA3, CNKSR2, CNN2, CNTFR, CNTN1, CNTNAP2, COL15A1, COL18A1, COL1A1, COL1A2, COL3A1, COL4A1, COL4A2, COL5A1, COL5A2, COL5A3, COL6A1, COL6A2, COL6A3, COL8A1, COL8A2, COLEC12, COPZ2, COXFA4L2, CP, CPLX2, CPQ, CPVL, CRB1, CRMP1, CRTAC1, CRYAB, CRYM, CSDC2, CSF3R, CSPG5, CSRNP3, CSRP1, CSRP2, CSTA, CTNND2, CTSA, CTSB, CTSC, CTSD, CTSK, CTSL, CTSS, CTSZ, CUX2, CXCL1, CXCL10, CXCL14, CXCL3, CXCL6, CXCR4, CXXC4, CYBA, CYBB, CYFIP2, CYP1B1, CYP27A1, CYTH4, CYTIP, DAAM2, DCN, DCTD, DCX, DDB2, DDN, DDX25, DENND2D, DGKB, DGKI, DHRS3, DIP2C, DIRAS2, DIRAS3, DKK1, DLG5, DLGAP1, DLL3, DNAH9, DNAJC12, DNAJC6, DNM1, DNM3, DOCK3, DOK3, DPP6, DPYD, DPYSL4, DSCAM, DTX4, DUSP1, DUSP26, DUSP6, DYNC1I1, DYNLT3, ECHDC2, ECM1, EDNRB, EEF1A2, EFEMP1, EFEMP2, EFNB3, EFS, EGR1, EHBP1L1, EHD2, EHD3, EIF3L, ELAVL2, ELAVL3, ELAVL4, ELMO1, EMILIN1, EMP1, EMP3, ENAH, ENG, EPCIP, EPHB1, ERBB3, ERBB4, ERC2, ESM1, ETNPPL, ETV1, EVA1B, EVI2B, EYA1, F13A1, F3, FA2H, FABP5, FABP7, FADS2, FAH, FAIM2, FAM110B, FAM114A1, FAM131B, FAM13C, FAM169A, FAM171A1, FAP, FAS, FBLN1, FBLN5, FBP1, FBXO17, FCER1G, FCGBP, FCGR1A, FCGR2A, FCGR2B, FCGR2C, FCGRT, FCHSD2, FDFT1, FERMT1, FES, FGF12, FGF13, FGF14, FGF9, FHOD3, FKBP9, FLNA, FLNC, FLRT1, FMNL1, FMOD, FN1, FOLR1, FOS, FOSL1, FOSL2, FOXJ1, FPR1, FPR3, FRRS1L, FRY, FSD1, FSTL1, FTL, FUCA1, FUT9, FXYD5, FXYD6, FXYD7, FZD7, G0S2, GABBR1, GABBR2, GABRA1, GABRA3, GABRB3, GABRD, GABRG2, GAD1, GAD2, GADD45A, GADD45B, GADD45G, GBP1, GBP2, GDAP1, GDAP1L1, GDF15, GFRA1, GLIPR1, GLRB, GLRX, GLUD1, GMFG, GNA15, GNAI1, GNAL, GNAO1, GNG4, GNLY, GOLGA8A, GOLM1, GPM6A, GPNMB, GPR17, GPR183, GPR27, GPR65, GPSM2, GPSM3, GPX1, GRIA2, GRIA3, GRIA4, GRID2, GRIK2, GRIK3, GRIN1, GRN, GSAP, GSDMD, GSE1, GSK3B, GSTA4, GUSB, GYPC, GZMA, HAMP, HAPLN1, HCK, HCLS1, HDAC4, HDHD3, HEBP1, HEXB, HEY1, HFE, HIP1R, HIPK2, HK3, HLA-A, HLA-B, HLA-C, HLA-DMA, HLA-DMB, HLA-DOA, HLA-DPA1, HLA-DPB1, HLA-DQA1, HLA-DQB1, HLA-DRA, HLA-E, HLA-F, HLF, HMGB3, HMGCR, HMGCS1, HMGN5, HMOX1, HMX1, HNRNPH3, HOPX, HP, HPCA, HPCAL4, HPD, HR, HSPA12A, HSPA6, HSPB1, HSPB6, HSPG2, HTATIP2, HTATSF1, IBSP, ICAM1, ICAM3, ID4, IDI1, IER3, IFI35, IFITM1, IFITM2, IFITM3, IGFBP2, IGFBP3, IGFBP4, IGFBP5, IGFBP6, IGFBP7, IGSF9B, IL10RA, IL13RA1, IL13RA2, IL18, IL1B, IL1R1, IL1RN, IL2RA, IL2RG, IL32, IL4R, IL6, IMPA2, INA, INSM1, IQGAP1, IRF1, IRF7, ISG20, ISLR, ITGA3, ITGA5, ITGA7, ITGAM, ITGAX, ITGB2, ITGB4, ITGB5, JMJD1C, JPH3, JUNB, KAT6B, KAT7, KBTBD11, KCNB1, KCNC1, KCND2, KCNE4, KCNIP2, KCNJ10, KCNJ16, KCNJ4, KCNJ9, KCNK2, KCNK3, KCNN2, KCNN3, KCNN4, KCNQ2, KDELR3, KHDRBS3, KHNYN, KIAA0408, KIF1A, KIF1B, KIF21B, KIF2A, KIF3A, KIF3C, KIF5A, KIF5C, KIT, KLF12, KLHL25, KLRC3, KLRC4, KMT2A, KRT7, L1CAM, LAIR1, LAMA2, LAMB1, LAMB2, LAMC1, LAMC3, LAPTM5, LAT2, LCP1, LCP2, LDHA, LGALS1, LGALS3, LGALS3BP, LGALS9, LGR5, LIF, LILRA2, LILRA6, LILRB1, LILRB2, LILRB3, LILRB4, LMNA, LMO2, LOX, LOXL1, LOXL2, LRIG1, LRP1B, LRP4, LRP6, LRRC1, LRRC20, LRRC32, LRRC8B, LRRTM2, LRRTM4, LSAMP, LST1, LTBP1, LTBP2, LTBR, LTF, LUM, LUZP2, LY86, LY96, LYN, LYZ, MAFB, MAGEH1, MAN1C1, MAN2B1, MAOB, MAP2, MAP3K6, MAP3K7CL, MAP4K5, MAPK10, MAPK13, MAPK8, MAPK8IP2, MAPT, MARCKS, MARCKSL1, MARCO, MASP1, MAST1, MDFIC, MDK, MED13L, MEOX2, MFAP4, MGAT4C, MGP, MGST2, MICA, MICAL3, MICALL2, MKRN3, MLLT11, MMP11, MMP14, MMP16, MMP19, MMP24, MMP7, MMP9, MN1, MNDA, MOAP1, MOXD1, MPPED2, MRC2, MS4A4A, MS4A6A, MSN, MSR1, MSTN, MT1E, MT1F, MT1G, MT1H, MT1M, MT2A, MTHFD2, MTSS1, MUC1, MVP, MX1, MX2, MXI1, MXRA5, MXRA8, MYBPH, MYCL, MYCN, MYH10, MYH9, MYL12A, MYL9, MYO10, MYO16, MYO1E, MYO1F, MYOF, MYT1, MYT1L, NALF1, NAMPT, NAP1L2, NAP1L3, NBEA, NCALD, NCAM1, NCAM2, NCAN, NCF1, NCF2, NCF4, NCOR2, NDN, NDRG1, NDRG2, NDRG4, NECAB2, NEFL, NEFM, NET1, NEUROD1, NFIB, NKAIN1, NKG7, NKX2-2, NLGN1, NLGN3, NMI, NMNAT2, NMU, NOL4, NOTCH1, NOVA1, NPC2, NPL, NPPA, NPTXR, NPY, NQO1, NR1D2, NR2E1, NREP, NRGN, NRP1, NRXN1, NRXN2, NSUN6, NTRK2, NTRK3, NUDT11, NUPR1, OAS1, OAS2, OLFM1, OLFML2A, OLFML2B, OLFML3, OLIG2, OLR1, OPCML, OPHN1, OPLAH, OSBPL3, OSM, OSMR, OXR1, P2RX7, PAK3, PALM, PAMR1, PARP12, PARVB, PATZ1, PBX1, PCDH7, PCOLCE, PCSK1N, PCSK2, PDE2A, PDE8B, PDGFA, PDGFRA, PDLIM1, PDLIM4, PDPN, PDZD8, PDZK1IP1, PDZRN4, PEG10, PEG3, PFN2, PGAM2, PGAP1, PHF11, PHLDA1, PHLDA3, PHLPP1, PI3, PID1, PIEZO1, PIK3R1, PINLYP, PIPOX, PKIA, PLA2G2A, PLA2G5, PLAT, PLAU, PLAUR, PLBD1, PLCB1, PLCB4, PLCL1, PLEK, PLEKHA4, PLIN2, PLIN3, PLK3, PLOD1, PLOD2, PLOD3, PLP1, PLP2, PLS3, PLSCR1, PLTP, PLVAP, PLXND1, PMP2, PMP22, PNMA1, PNPLA4, PODNL1, PODXL2, POLR2F, POLR2L, POSTN, PPCS, PPIC, PPM1E, PPP1R15A, PPP1R16B, PPP1R1A, PPP1R9A, PPP3CB, PRF1, PRKACB, PRKCZ, PROCR, PROS1, PRSS23, PSAT1, PSD, PSIP1, PSMB8, PSMB9, PSRC1, PTBP2, PTCH1, PTGS1, PTGS2, PTPN6, PTPN7, PTPRC, PTPRD, PTPRT, PTX3, PYCARD, PYGL, RAB20, RAB32, RAB33A, RAB36, RAB3A, RAB6B, RABGAP1, RAC2, RAC3, RAD21, RALGPS1, RALYL, RAP1GAP, RAP2A, RAPGEF2, RAPGEF4, RARRES1, RARRES2, RASL10A, RASL11B, RBFOX1, RBFOX2, RBM47, RBP1, RBPMS, RCAN1, RCN3, REEP1, RELB, RENBP, REPS2, REV3L, RGR, RGS1, RGS19, RGS7, RHBDF2, RHOD, RHOG, RIMS1, RIMS2, RIMS3, RIN1, RIT2, RNASE1, RNASE2, RNASE4, RNASE6, RNASET2, RNF144A, RPH3A, RPL39L, RPRD1A, RPRM, RPS6KA1, RRAS, RRBP1, RTN1, RTN3, RUFY3, RUNDC3A, S100A10, S100A11, S100A13, S100A4, S100A6, S100A8, S100A9, SALL2, SAMSN1, SARM1, SASH3, SAT1, SATB1, SCAMP5, SCD5, SCG3, SCIN, SCN1A, SCN2A, SCN3A, SCN3B, SCRT1, SDC1, SDC2, SDC4, SEC61A2, SEC61G, SECTM1, SEL1L3, SEMA6B, SEPHS1, SERINC5, SERPINA1, SERPINA3, SERPINA5, SERPINB1, SERPINB6, SERPINE1, SERPINF1, SERPING1, SERPINH1, SETD5, SEZ6L, SFRP4, SH3BGRL3, SH3GL2, SH3GL3, SHANK2, SHC1, SHC3, SIGLEC7, SIGLEC9, SIPA1, SLA, SLAMF8, SLC11A1, SLC15A3, SLC17A7, SLC1A1, SLC1A4, SLC1A6, SLC22A17, SLC24A3, SLC25A36, SLC27A3, SLC2A10, SLC2A4RG, SLC2A5, SLC38A1, SLC39A4, SLC39A6, SLC39A8, SLC43A3, SLC67A1, SLC6A1, SLC7A7, SLC8A2, SLC9A6, SLCO1A2, SLIT1, SLITRK5, SLN, SLPI, SMAD9, SMARCC2, SMC3, SMPD3, SNAP25, SNAP91, SNCAIP, SNCB, SNTG1, SOBP, SOCS1, SOCS3, SOD3, SORCS3, SOX10, SOX11, SOX2, SOX3, SOX4, SOX5, SP100, SP140L, SPAG4, SPAG9, SPARCL1, SPAST, SPATS2L, SPI1, SPOCK1, SPON1, SPP1, SPRY1, SPRY4, SPTBN2, SREBF2, SRGAP3, SRGN, SRPX2, SS18L1, SSH3, SST, SSTR2, ST14, ST8SIA3, STAB1, STAC, STC1, STEAP3, STMN1, STMN2, STMN4, STXBP1, STXBP2, SULT4A1, SUSD4, SUSD5, SV2A, SV2B, SYN1, SYN2, SYNC, SYNGR2, SYNGR3, SYNPO, SYP, SYT1, SYT13, TAC1, TACC2, TAGLN, TAGLN2, TAGLN3, TBPL1, TBXAS1, TCEAL2, TCF12, TCF4, TCIRG1, TDO2, TEAD3, TFAP2A, TGFB1, TGFBI, THBD, THBS1, THEMIS2, THNSL2, THRA, THSD7A, TIA1, TIMP1, TJP2, TLR2, TMEM100, TMEM151B, TMEM158, TMEM176A, TMEM176B, TMOD2, TMSB10, TMSB4X, TNC, TNFAIP2, TNFAIP3, TNFAIP6, TNFAIP8, TNFRSF11B, TNFRSF12A, TNFRSF14, TNFRSF1A, TNFRSF1B, TNFSF13, TNK2, TNR, TOM1L1, TOP2B, TOX, TOX3, TPM2, TPPP3, TREM1, TREM2, TRIM22, TRIM37, TRIM9, TRIP6, TRO, TRPV2, TSC22D1, TSHR, TSPAN12, TSPAN7, TSPO, TSPYL4, TTC12, TTYH1, TUB, TUBA1C, TUBB4A, TUBB6, TUSC3, TYMP, TYROBP, UCP2, UGT8, UNC13A, UNC93B1, UPP1, USH1C, USP46, USP49, UST, VAMP5, VAMP8, VASP, VAV1, VAX2, VEGFA, VIM, VIPR2, VSIG4, VSNL1, VWA1, WAC, WAS, WASF1, WASF3, WIPI1, WNT7B, WWTR1, XAF1, XKR8, XYLT1, YBX3, YPEL1, ZBTB18, ZC4H2, ZCCHC24, ZFP36, ZFP37, ZFPM2, ZFTA, ZMIZ1, ZMYND10, ZMYND11, ZNF22, ZNF248, ZNF253, ZNF292, ZNF711, ZNF74, ZNF804A, ZNF91, ZYX
Column: 12885_2022_9791_MOESM2_ESM.xlsx-Sheet1-id
Caption: TCGA, CGGA, and GSE13041 were merged to form a new sequence. When k = **2**  Additional file 2

Genes (53): ADAM22, AKAP11, ANKRD46, ARL3, ASF1A, CACNG2, CD151, CD63, CEP68, CTSA, DOK3, EIF3L, FAM114A1, FAM13C, FAM169A, FCHSD2, FDFT1, FES, FRY, GDAP1, GRN, GUSB, HDAC4, HEXB, KAT6B, LMNA, LRRC20, MGAT4C, MN1, PDZD8, PLK3, PLOD1, PLOD3, PLXND1, PNMA1, POLR2L, PROCR, PTPN7, RGS19, RPRD1A, SH3BGRL3, SLC9A6, SLITRK5, SPATS2L, SREBF2, TMOD2, TMSB10, TMSB4X, TRPV2, USP46, VASP, ZMYND11, ZNF248
Column: 12885_2022_9791_MOESM6_ESM.xlsx-Sheet1-id
Caption: prognosis-related differential genes were identified through univariate Cox regression with hazard ratio (HR) < 0.**6**  Additional file 6

Genes (46): AGO2, CYFIP1, DCP2, DCPS, EIF3D, EIF4A1, EIF4E, EIF4E1B, EIF4E2, EIF4E3, EIF4G3, GEMIN5, GTF2H4, GTF2H5, IFIT5, LARP1, LSM1, MNAT1, NCBP1, NCBP2, NCBP2L, NCBP3, NUDT10, NUDT11, NUDT16, NUDT3, NUDT4, NUDT4B, POLR2A, POLR2B, POLR2C, POLR2D, POLR2E, POLR2F, POLR2G, POLR2H, POLR2I, POLR2J, POLR2K, POLR2L, RAMAC, RNGTT, RNMT, SNUPN, SUPT5H, TGS1
Column: 12885_2022_9791_MOESM1_ESM.xlsx-Sheet1-Gene
Caption: Genome Atlas (TCGA), Gene Expression Omnibus (GEO), and Chinese Glioma Genome Atlas (CGGA). Specifically, GSE**1**  Additional file 1

Paper: PMC9251941
